Gene lists read by software from the paper's tables and supplementary files (Rummagene). Names were converted to human gene symbols, whatever the organism studied; row order is not kept.

Genes (93): ABCC5, ADGRG1, ARIH2, ARK2N, ATP11C, ATP2B4, ATP8A2, BPTF, C1QBP, C1orf216, CCT3, CD3D, CDCA7, CEP70, CRYBB2, DBN1, DFFA, DNAJB6, EHMT2, EXTL2, FAM221A, FBXO41, FGFR1, GALNT2, GKAP1, GRSF1, GXYLT2, HACD1, HACD3, HMBOX1, IFT22, ITGAE, JADE3, KATNB1, LRPPRC, MCUR1, MLLT11, MRPL42, MRPL48, MRPL57, MTA1, N4BP2, NASP, NAT14, NOLC1, NPM3, NUDT5, PAFAH1B3, PALLD, PARD3, PARP2, PHC1, PIAS2, PRDX1, PTGES3L, QPRT, RAB11A, RAB15, RBM10, RNASEH2B, RSPRY1, RUFY3, SBK1, SBNO1, SCAF4, SEPHS1, SHLD2, SHQ1, SLC5A3, SMARCA4, SMARCC1, SOX4, SPTAN1, ST13, STMN1, TCEAL8, THOC3, TIMCC, TMEM237, TMEM41A, TOX, TRNAU1AP, TTF1, UBXN2A, WDR54, ZC3H8, ZNF138, ZNF280D, ZNF397, ZNF436, ZNF496, ZNF614, ZNRF1
Column: 41467_2018_6523_MOESM3_ESM.xls-Sheet1-Supplementary_Data_1_Common_genes_with_elevated_expression_in_117_pediatric_T-ALL_samples_GSE26713
Caption: To screen common elevated genes with tumorigenic potential, we compared gene expression profiles of **1**  Supplementary Data 1

Paper: PMC6189109
